Paper: PMC6547491
Gene lists read by software from the paper's tables and supplementary files (Rummagene). Names were converted to human gene symbols, whatever the organism studied; row order is not kept.

Column: 12864_2019_5850_MOESM13_ESM.xlsx-S10-S10_Module-specific_gene_lists_of_extracellular-associated_modules
Caption: with the corresponding PC gene in ME16 and ME12 respectively (Fig. 4b; Additional file **13**)  Table S10. Module-specific gene lists of extracellular-associated modules. (a) ME16-specific. (b) ME12- specific. (XLSX 70 kb)
Genes (203): ITGA7, KCNJ8, C11orf96, FAXDC2, FGF7, S1PR3, ACACB, ITGA8, CYYR1, SEMA3G, ACKR1, MFAP4, ABI3BP, GNAL, CCDC69, HSPB7, NXPH3, CDH5, KLHDC1, HSPB6, SVIL, PGM5, ADCY4, SCN4B, ANK2, EDNRB, AQP1, MEF2C, LGI4, S1PR1, CNN1, RASGRP2, GIPC3, SYNPO2, NFASC, CACNA1H, MYOCD, CDC42EP3, CHRDL1, NRIP2, PEAR1, KANK3, CLEC3B, LPP, GSTM5, CCM2L, APBB1, POPDC2, CNTNAP1, TIE1, VWF, CCDC3, CLEC1A, P2RY14, GIMAP8, C8orf88, GNAO1, FAM110D, KCNAB1, RGL1, ANGPT1, ELN, MCAM, PDE1A, ESAM, TAMALIN, FBXL22, MEIS1, TNS1, TCF21, CPA3, DIPK2B, FOXF1, SYNM, SH2D3C, MATN2, PLN, PTPRB, RASL12, KIAA1755, TEK, FHL5, IRAG1, A2M, MMRN1, FRZB, LDB2, FLT4, SH3BGRL, PDE2A, PDE5A, FAM167B, ABCC9, CAVIN2, ARHGEF17, MYH11, CD34, PRELP, SOD3, ITGA9, ITIH5, PECAM1, CPED1, FILIP1, ADPRH, FLI1, ZNF25, MEIS2, PAMR1, SGCA, AOC3, MGP, DMD, FHL1, FAM107A, CYSLTR1, EMCN, JAM2, CPXM2, DENND2A, SELP, MMRN2, SLC8A1, ADCY5, RGS5, MYLK, SYNE1, FXYD6, MAP1B, SHE, TCF7L1, ANGPTL1, SLCO2A1, FBLN5, TGFBR3, CFL2, ECRG4, CLEC14A, IL33, GIMAP7, RSPO3, REM1, ROBO4, TMEM88, PPP1R12B, LRRC70, FXYD1, FCER1A, GPRASP1, CCL14, TMEM47, FAT4, MYCT1, RASSF2, SPARCL1, RHOJ, CBX7, SMTN, JPH2, NLRP1, SPEG, STARD9, GIMAP1, NR2F1, USHBP1, DES, LMOD1, FRY, GJA4, MPDZ, TACC1, SORBS1, C7, ARHGEF15, NES, ATP2B4, PLSCR4, ABCA8, DPYSL2, MYOM1, PKIG, MAMDC2, PPP1R14A, BMERB1, RGMA, KCNMB1, TNS2, BOC, FAM13C, DIXDC1, PTGIS, INMT, LIMS2, RBPMS, SETBP1, TMEM273, CLDN5, TTC28, COL14A1, WFDC1, C3orf70, RAMP2, CACNA1C

Column: 12864_2019_5850_MOESM13_ESM.xlsx-S10-Unnamed_1
Genes (197): MMRN1, CPED1, ATP2B4, SLC8A1, PDE1A, PDE2A, ITGA7, PKIG, SVIL, RASGRP2, A2M, AQP1, SMTN, RGL1, CLDN5, RAMP2, SLCO2A1, FGF7, TIE1, CAVIN2, DMD, SGCA, CLEC1A, ABI3BP, FRY, GIPC3, S1PR1, DIXDC1, WFDC1, LPP, CPA3, ANGPTL1, TEK, GSTM5, RBPMS, GPRASP1, POPDC2, LMOD1, HSPB7, ADCY4, SPEG, CACNA1H, PLN, NXPH3, PTGIS, FAM13C, GNAL, TACC1, MAP1B, RGS5, DES, LDB2, REM1, HSPB6, DENND2A, NR2F1, ITIH5, TGFBR3, CNN1, GIMAP7, TMEM47, PEAR1, PDE5A, ITGA9, S1PR3, TNS2, FBLN5, RASL12, C7, FAT4, MYLK, SH2D3C, CDH5, AOC3, FBXL22, INMT, FXYD6, TMEM88, TAMALIN, SH3BGRL, CYSLTR1, RHOJ, FILIP1, FRZB, SOD3, MEIS1, KANK3, JAM2, FHL1, FLI1, APBB1, CBX7, DPYSL2, MGP, ACACB, IL33, LRRC70, SYNPO2, VWF, SYNE1, MATN2, PRELP, SYNM, CPXM2, CNTNAP1, FXYD1, MCAM, GIMAP8, MYCT1, ABCA8, TNS1, SORBS1, SELP, NRIP2, ARHGEF15, BOC, LGI4, PLSCR4, COL14A1, ADPRH, PECAM1, CD34, PPP1R14A, CDC42EP3, CCL14, CYYR1, MAMDC2, EMCN, PGM5, MMRN2, IRAG1, KLHDC1, MYOM1, ECSCR, MEIS2, SEMA3G, CCM2L, GNAO1, NES, SPARCL1, MEF2C, EDNRB, NLRP1, ZNF25, JPH2, TCF21, ANK2, MPDZ, ABCC9, FHL5, CLEC14A, FAM167B, STARD9, MFAP4, CCDC3, ACKR1, ELN, KCNAB1, USHBP1, MYH11, TTC28, PAMR1, KCNJ8, CFL2, FOXF1, TCF7L1, KIAA1755, ITGA8, PPP1R12B, SETBP1, FLT4, CACNA1C, CCDC69, PTPRB, NFASC, FAM107A, P2RY14, GJA4, SHE, SCN4B, CLEC3B, MYOCD, ROBO4, ARHGEF17, GIMAP1, LIMS2, KCNMB1, ESAM, FCER1A, FAM110D, FAXDC2, ADCY5, RSPO3, CHRDL1, RASSF2, ANGPT1, RGMA

Column: 12864_2019_5850_MOESM13_ESM.xlsx-S10-Unnamed_5
Genes (224): ST6GAL2, THY1, HTRA3, CHST11, LOXL1, MMP14, SEPTIN11, ECM1, RCN3, CERCAM, CNIH3, ZNF365, PRRX1, TMEM45A, BEND6, UACA, PTK7, PDGFRL, VCAN, KLK4, PPEF1, TICAM2, TWIST1, BMP1, COL12A1, ARHGAP28, DSE, RNF144A, AZIN2, SORCS2, CMKLR2, ARSI, C3orf80, MXRA5, PPIC, MMP13, ANGPTL2, CREB3L1, PPFIBP1, ZNF668, SRPX2, FSTL1, GJB2, SALL4, CTHRC1, SHOX2, ADAM12, MXRA8, KIF26B, PDPN, EMP3, CD109, ADAMTS7, NINJ2, MATN3, TGFBI, TNFSF4, TREM1, RUNX1, CILP, ADAMTS2, ZNF469, PXDN, PRRX2, UBTD1, TMEM158, CEMIP, SMIM3, FHAD1, PCOLCE, FKBP10, WNT2, SERPINE1, IGFL2, CCN5, COL5A1, PLK3, SPHK1, LOXL2, SPOCD1, ITGA11, LAMP5, OLFML2B, KDELR3, LRP1, MMP11, GRP, FSCN1, PLAU, PLOD2, LGALS1, ETV1, IKBIP, KCND2, C1QTNF6, ADAMTS14, SYNDIG1, GPX8, FAP, TGFB1, AEBP1, FKBP14, CILP2, HHIPL1, SH3PXD2B, FIBIN, COL7A1, GPR68, RIN2, COMP, CDH11, CALU, ZFHX4, SFRP2, SLC38A5, DEPDC7, SFXN3, COL8A2, P3H3, P3H1, BCAT1, COL5A2, UNC5B, TENM3, HAS2, TPST1, MICAL2, GFPT2, ALDH1L2, GPC6, CHPF, MFAP5, HTRA1, LUM, ADAMTS16, CORIN, MMP19, BEAN1, NNMT, CMTM3, IL11, GXYLT2, PMEPA1, ATP10A, PLPP4, TNFAIP6, CNN2, MMP2, MFAP2, P4HA3, XG, LAMB1, PRR5L, COL10A1, CLEC11A, LRRC15, ARMH4, COL11A1, MRC2, P3H4, SPRED3, ANTXR1, LRRC17, FNDC4, PLAUR, SEC23A, CLEC5A, DCBLD1, RAB31, COL6A3, SLC24A2, COLEC12, ARL4C, HRH1, LOX, FSTL3, INHBA, SPON2, TRAM2, TM6SF2, GPR176, COL5A3, POGLUT2, FNDC1, RUNX2, POSTN, KANK4, FZD2, TNFRSF12A, THBS2, ADAMTS12, ITGAV, GLIS2, ADAMTS6, NT5E, CHN1, C5orf46, TBX15, NOX4, BICC1, SERPINH1, SUGCT, EVA1A, GSDME, POFUT4, GLIS3, C1QTNF3, CHSY3, ITGB5, GALNT10, ACVR1, NXN, SPSB1, NTM, PODNL1, VEGFC, SULF2, SPOCK1, COL6A1, PLOD1, NKD2, CCN4, MSC, FBN1

Column: 12864_2019_5850_MOESM13_ESM.xlsx-S10-Unnamed_6
Genes (222): CREB3L1, KDELR3, VEGFC, ST6GAL2, CLEC5A, LOXL1, GLIS2, FSCN1, GALNT10, GPX8, GXYLT2, THBS2, MICAL2, SUGCT, BMP1, CTHRC1, PLOD1, MMP19, MXRA5, COL7A1, SLC24A2, WNT2, IGFL2, SEPTIN11, SHOX2, SPON2, CCN4, POGLUT2, ARHGAP28, SALL4, AZIN2, CILP2, SERPINE1, OLFML2B, ZFHX4, CHN1, MSC, DEPDC7, CCN5, LAMP5, GRP, VCAN, HRH1, CORIN, LOXL2, FSTL3, SORCS2, RNF144A, MATN3, ETV1, CALU, GFPT2, TNFSF4, ZNF469, DSE, FSTL1, COL11A1, SPSB1, IL11, CNN2, CD109, ZNF365, ANGPTL2, ANTXR1, NKD2, EMP3, ITGA11, COL8A2, RIN2, FKBP10, PLOD2, POFUT4, P3H3, SYNDIG1, MXRA8, FZD2, KANK4, HTRA1, NT5E, COL10A1, PLAUR, RUNX2, COL5A3, TWIST1, COLEC12, MMP2, TGFB1, PMEPA1, UBTD1, NINJ2, TBX15, COL6A1, NTM, SPHK1, CHST11, ADAMTS16, MMP14, ADAM12, COL5A2, TNFAIP6, GPC6, FNDC4, LOX, P4HA3, TRAM2, ZNF668, PTK7, ITGB5, TNFRSF12A, TM6SF2, HTRA3, ADAMTS7, P3H1, BICC1, PPFIBP1, TGFBI, PODNL1, PPIC, SFRP2, LUM, FBN1, RCN3, PCOLCE, FNDC1, GPR68, ARL4C, TREM1, ADAMTS6, GSDME, KCND2, PLK3, XG, NNMT, CMTM3, CEMIP, SPOCK1, ADAMTS14, SLC38A5, PLAU, FIBIN, NOX4, HHIPL1, SEC23A, SH3PXD2B, ATP10A, COL12A1, PDGFRL, KIF26B, CILP, ECM1, ARSI, SPRED3, SPOCD1, PXDN, SMIM3, CLEC11A, MMP11, CDH11, UACA, COL6A3, PRRX2, LRRC17, C1QTNF3, FHAD1, GLIS3, TPST1, RUNX1, ADAMTS2, SERPINH1, RAB31, MFAP5, UNC5B, POSTN, LRRC15, FKBP14, MRC2, C1QTNF6, ALDH1L2, COL5A1, INHBA, LRP1, ADAMTS12, MFAP2, KLK4, CNIH3, BEND6, CHSY3, CHPF, TENM3, PLPP4, LGALS1, COMP, IKBIP, NXN, MMP13, AEBP1, GJB2, THY1, P3H4, NBL1, ITGAV, LAMB1, GPR176, PRR5L, PDPN, SFXN3, ACVR1, PRRX1, HAS2, SULF2, TMEM158, PPEF1, FAP, BEAN1, TMEM45A, TICAM2, SRPX2, EVA1A, DCBLD1, CERCAM, CMKLR2, BCAT1

Column: 12864_2019_5850_MOESM15_ESM.xlsx-S12-S12_PC-MA_scores_of_genes_in_reactive_stroma_signature; 12864_2019_5850_MOESM15_ESM.xlsx-S12-Unnamed_1
Caption: with ME16 than ME12 (p = 1.59E-20 by Student’s t-test; Fig. 4e, Additional file **15**)  Table S12. PC-MA scores of genes in reactive stroma signature. (XLSX 58 kb)
Genes (50): MFAP2, LRRC17, ANGPTL2, ASPN, SNAI2, PDGFRL, LOXL1, SFRP4, TGFB3, SPON1, THBS2, FAP, GAS1, CTSK, CDH11, COL6A1, ADAM12, MMP11, SPARC, LRP1, ECM2, C1QTNF3, PDGFRB, OLFML2B, FBLN1, MXRA8, VCAN, PCOLCE, DCN, COL10A1, HTRA1, COPZ2, NDN, MMP2, C1R, MMP14, DACT1, COL1A2, FBN1, AEBP1, COL5A2, POSTN, RARRES2, ITGBL1, CALD1, COL6A3, DPYSL3, COL3A1, PLAU, SERPINF1

Column: 12864_2019_5850_MOESM9_ESM.xlsx-S6-Unnamed_24
Caption: transcription factor binding enrichment in ME12 and ME16, a top scoring motif achieving > **9**  Table S6. Evidence for FOS/JUN transcription factor binding sites in lncRNA promoters of module 7. (a) Weeder motif scores. (b) Frequency matrix associated with top scoring motif (ATGAGTCATA). (c) Presence of top-scoring motif in ME7 lncRNAs. (d) Top 6 JASPAR database matches with top matrix hit (human-derived motifs only). (XLSX 56 kb)
Genes (6): FOSL1, FOSL2, FOS, JUND, JUNB, NFE2
